Paper: PMC11997148
Source: Rummagene, which extracts columns of genes from supplementary tables. Genes are given as human symbols even where the study used another organism, and not in the table's order.

Column: 41408_2025_1273_MOESM1_ESM.docx-0-Gene_altered
Genes (11): CDKN2B CREBBP KMT2D B2M CD58 MYD88 TP53 CDKN2A TNFRSF14 EZH2 ARID1A
